Gene lists read by software from the paper's tables and supplementary files (Rummagene). Names were converted to human gene symbols, whatever the organism studied; row order is not kept.

Genes (8): FKRP PMP22 SMN1 ANO5 PABPN1 DMPK DMD CNBP
Column: ENE-32-e70099-s002.docx-0-Supplementary_table_2_Results_of_dual-energy_x-ray_absorptiometry_DXA_scan

Paper: PMC11880628
